Paper: PMC11263958
Source: Rummagene, which extracts columns of genes from supplementary tables. Genes are given as human symbols even where the study used another organism, and not in the table's order.

Column: mmc14.csv--source
Genes (57): ACKR1, ADRA2A, ALK, AMPD1, AMPD3, ASB10, ASS1, B3GAT2, BAG2, CLCN4, COL20A1, COL21A1, COL3A1, CPEB2, CRH, CX3CL1, DOC2B, ECM1, EGLN3, ENAH, ERICH3, FHL2, FNDC1, FRMD5, GADL1, GPAT3, HERC4, HPX, HSP90AA1, IL10RB, KCNK2, KHDRBS3, KY, LTBP1, MKI67, MPZ, MRPS18C, NODAL, NRGN, PBK, PDE4B, PLA2G4B, PLCH1, RCAN1, RPS6KA2, RSPH1, RTN4RL2, ST8SIA6, SULF1, TNFRSF6B, TOP2A, TP63, TRIM71, TRPM2, VAMP1, XIRP1, ZMYND12
